Paper: PMC12749449
Gene lists read by software from the paper's tables and supplementary files (Rummagene). Names were converted to human gene symbols, whatever the organism studied; row order is not kept.

Column: 41467_2025_66739_MOESM3_ESM.xlsx-Figure_6c-C2
Genes (6): C7 C5 C4A C3 C6 C9
